Source: Rummagene, which extracts columns of genes from supplementary tables. Genes are given as human symbols even where the study used another organism, and not in the table's order.

Genes (5): AGO1, DGCR8, DICER1, DROSHA, TARBP2
Column: biomedicines-13-03082.nxml-Table_3-Gene; biomedicines-13-03082.nxml-Table_4-Gene

Paper: PMC12730432
